Source: Rummagene, which extracts columns of genes from supplementary tables. Genes are given as human symbols even where the study used another organism, and not in the table's order.

Genes (7): FGF21, IL17RB, MAP1LC3A, OPTN, PTPN1, RETREG1, SEC62
Column: main.nxml-Table_3-Key_protein_pathway

Genes (9): AKR1C3, ATF4, EVA1A, NLRP3, PINK1, PNPLA2, RETREG1, SIRT1, TRPV4
Column: main.nxml-Table_4-Targets

Paper: PMC11518956
